Paper: PMC3783579
Gene lists read by software from the paper's tables and supplementary files (Rummagene). Names were converted to human gene symbols, whatever the organism studied; row order is not kept.

Column: v1.xml-Table_3-Gene_name
Genes (63): ATM BRCA1 CAPN1 CCNA1 CCNE1 CDK2 CDKN1A CDKN1B CENPC CHD4 CHUK CUL1 CUL2 CUL3 DNAJA3 DNMT1 DYRK1A E2F1 E2F6 ENC1 EP300 FHL2 FOXM1 GAA GSTP1 HDAC1 HDAC2 HIF1A HTRA1 IGFBP3 IKBKB IRF1 IRF9 JUN KAT2B KCMF1 MYC NCOA1 NME1 NME2 NUMA1 PKM PML PSMC1 RAN RB1 RBL1 RBL2 SIVA1 SMAD1 SMAD2 SMAD3 SMAD4 SMARCA4 SNW1 TAF1C TAP1 TBP TGM2 TUBG1 UBR4 ZBTB17 ZER1
